Paper: PMC12101253
Gene lists read by software from the paper's tables and supplementary files (Rummagene). Names were converted to human gene symbols, whatever the organism studied; row order is not kept.

Column: ncrna-11-00030.nxml-Table_1-Key_miRNA_Regulators
Genes (9): BMP2 EID1 HDAC6 HMGA2 KLF7 SIRT1 SIRT7 TGFBR2 WNT1
